Paper: PMC12048766
Source: Rummagene, which extracts columns of genes from supplementary tables. Genes are given as human symbols even where the study used another organism, and not in the table's order.

Column: SCS-39-0.nxml-TABLE_2-Main_categories_of_DRPs_causes
Genes (7): C2, C3, C9, C4A, C7, C5, C6
